Paper: PMC9756131
Gene lists read by software from the paper's tables and supplementary files (Rummagene). Names were converted to human gene symbols, whatever the organism studied; row order is not kept.

Column: DataSheet_1.docx-0-Target
Caption: the samples were incubated with secondary antibodies and the corresponding reactive Opal fluorophores (see **Table S1**)  Click here for additional data file
Genes (7): CD163 CD274 CD4 CD68 CD8A FOXP3 NCAM1
